Paper: PMC6323213
Gene lists read by software from the paper's tables and supplementary files (Rummagene). Names were converted to human gene symbols, whatever the organism studied; row order is not kept.

Column: mmr-19-02-1065.nxml--Gene_symbol
Caption: in PMOP; Estrogen receptor 1 (ESR1) was revealed to be upregulated within this pathway (**Table III**)  Top 10 significantly GO terms and KEGG pathways in postmenopausal osteoporosisGenesESR1ADRB1BCL11BAPPBIKPAN2BCL2L1DHTKD1APPL1, RBBP4CYLC2SUV39H1RBBP4BCL2L1, ESR1TERF2VHLH3F3ABCL2L1, VHL, APPL1CREB3APPL1FABP4
Genes (11): ADGRF5 ADRB1 BIK CLXN CYLC2 DHTKD1 DHX35 GPR87 NEO1 OSTF1 RBBP4

Column: mmr-19-02-1065.nxml--Unnamed_3
Genes (17): ADRB1 APP APPL1 BCL11B BCL2L1 BIK CREB3 CYLC2 DHTKD1 ESR1 FABP4 H3-3A PAN2 RBBP4 SUV39H1 TERF2 VHL
